Paper: PMC2614523
Gene lists read by software from the paper's tables and supplementary files (Rummagene). Names were converted to human gene symbols, whatever the organism studied; row order is not kept.

Column: bcr2157.nxml--Gene_symbol
Caption: sample sets and the criteria of ≥ 2-fold change, five out of eight genes (62.**5**)  Genes selected for quantitative RT-PCR experiments using an independent sample set of in situ component of DCIS/IDC (11 samples)C16orf5GOSR2LOXSULF-1TXNL2
Genes (5): CDIP1, GLRX3, GOSR2, LOX, SULF1
